Paper: PMC6363704
Gene lists read by software from the paper's tables and supplementary files (Rummagene). Names were converted to human gene symbols, whatever the organism studied; row order is not kept.

Column: fphar-10-00038.nxml--Sirtuin
Caption: best-characterized enzymatic activity is NAD+-dependent lysine deacetylation, SIRTs also catalyze other reactions, below discussed (**Table 1**)  Classification of SIRTs including localization, enzymatic activity, targets, and involvement in cancerSIRT1SIRT2SIRT3SIRT4SIRT5SIRT6SIRT7
Genes (7): SIRT1 SIRT5 SIRT3 SIRT2 SIRT7 SIRT4 SIRT6
